Paper: PMC5940812
Source: Rummagene, which extracts columns of genes from supplementary tables. Genes are given as human symbols even where the study used another organism, and not in the table's order.

Column: 12276_2017_Article_1.nxml--Annotation
Caption: and p53-expressing cells was based on similarities in expression patterns for all genes (Fig. **1**)  Selected genes differentially expressed between p53-expressing and p53-null cellsSOCS2GDF15HIST2H2AA3BCYRN1DPYSL3 (CRMP4)SLC7A5SERPINH1HIST2H2ACLAMA5CDKN1A(p21)HIST1H2BK
Genes (8): GDF15, H2AC18, H2AC20, H2BC12, LAMA5, SERPINH1, SLC7A5, SOCS2
